Paper: PMC12258067
Source: Rummagene, which extracts columns of genes from supplementary tables. Genes are given as human symbols even where the study used another organism, and not in the table's order.

Column: NIHMS2085673-supplement-3.xlsx-S3A_Lists_of_Genes_Studied-WGCNA_-_Gene_Lists_Studied
Genes (110): ASXL3, ATP13A2, ATP1A3, BAG3, BIN3, BRIP1, BST1, C19orf12, C5orf24, CAB39L, CAMK2D, CD19, CHD9, CHRNB1, CLCN3, CRHR1, CRLS1, CSF1R, CTSB, CYRIB, DCTN1, DLG2, DNAH17, DNAJC6, DYRK1A, ELOVL7, FAM171A2, FAM47E, FAM47E-STBD1, FBRSL1, FBXO7, FCGR2A, FGF20, FTL, FYN, GAK, GALC, GBA1, GBF1, GCH1, GPNMB, GRN, HIP1R, HLA-DRB5, IGSF9B, INPP5F, IP6K2, ITGA8, KCNIP3, KCNS3, KPNA1, KRTCAP2, LCORL, LRRK2, LYST, MAP4K4, MAPT, MBNL2, MCCC1, MED12L, MEX3C, MIPOL1, NOD2, NUCKS1, OPA3, PAM, PANK2, PARK7, PLA2G6, PMVK, PRKN, PRKRA, PSMF1, RAB29, RAB32, RETREG3, RIMS1, RIT2, RNF141, RPS12, SATB1, SCAF11, SCARB2, SETD1A, SH3GL2, SIPA1L2, SLC30A10, SLC39A14, SLC6A3, SNCA, SPG11, SPPL2B, SPR, SPTSSB, STK39, SYNJ1, SYT17, TH, TMEM163, TMEM175, TRIM40, TUBB4A, UBAP2, UBTF, VAMP4, VPS13A, VPS13C, VPS35, WDR45, WNT3

Column: NIHMS2085673-supplement-3.xlsx-S3A_Lists_of_Genes_Studied-Unnamed_1
Genes (76): ABCA1, ABCA7, ABI3, ACE, ADAM17, ADAMTS1, ANK3, ANKH, APH1B, APP, BCKDK, BIN1, BLNK, CASS4, CD2AP, CLNK, CLU, COX7C, CR1, CTSB, CTSH, DOC2A, EED, EPDR1, EPHA1, FERMT2, FOXF1, GRN, HLA-DQA1, HS3ST5, ICA1, IDUA, IL34, INPP5D, JAZF1, KLF16, LILRB2, MAF, MINDY2, MME, MS4A4A, MYO15A, NCK2, PLCG2, PLEKHA1, PRDM7, PRKD3, PTK2B, RASGEF1C, RBCK1, RHOH, SCIMP, SEC61G, SHARPIN, SIGLEC11, SLC24A4, SLC2A4RG, SNX1, SORL1, SORT1, SPDYE3, SPI1, SPPL2A, TMEM106B, TNIP1, TPCN1, TREM2, TREML2, TSPAN14, TSPOAP1, UMAD1, UNC5CL, USP6NL, WDR12, WDR81, WNT3

Column: NIHMS2085673-supplement-3.xlsx-S3A_Lists_of_Genes_Studied-Unnamed_2
Genes (149): AGT, ALAD, ALS2, ANG, ANXA11, APEX1, APOE, AR, ARHGEF28, ARPP21, ATXN1, ATXN2, B4GALT6, BCL11B, BCL6, C9orf72, CAMTA1, CAV1, CAV2, CCNF, CCS, CDH13, CDH22, CFAP410, CHCHD10, CHGB, CHMP2B, CNTF, CNTN4, CNTN6, CRIM1, CRYM, CSNK1G3, CST3, CX3CR1, CYP2D6, DAO, DCTN1, DIAPH3, DISC1, DNAJC7, DNMT3A, DNMT3B, DOC2B, DPP6, DYNC1H1, EFEMP1, ELP3, ENAH, EPHA4, ERBB4, ERLIN1, EWSR1, FEZF2, FGGY, FIG4, FUS, GLE1, GLT8D1, GPX3, GRB14, GRN, HEXA, HFE, HNRNPA1, HNRNPA2B1, ITPR2, KDR, KIF5A, KIFAP3, LIF, LIPC, LMNB1, LOX, LUM, MAOB, MAPT, MATR3, MOBP, NAIP, NEFH, NEFL, NEK1, NETO1, NIPA1, NT5C1A, ODR4, OGG1, OMA1, OPTN, PARK7, PCP4, PFN1, PLEKHG5, PNPLA6, PON1, PON2, PON3, PRPH, PSEN1, PVR, RAMP3, RBMS1, RFTN1, RNASE2, RNF19A, SARM1, SCFD1, SCN7A, SELL, SEMA6A, SETX, SIGMAR1, SLC1A2, SLC39A11, SLC52A3, SMN1, SMN2, SNCG, SOD1, SOD2, SOX5, SPAST, SPG11, SPG7, SQSTM1, SS18L1, SUSD1, SYNE1, SYT9, TAF15, TARDBP, TBK1, TIA1, TNIP1, TRPM7, TUBA4A, UBQLN1, UBQLN2, UNC13A, VAPB, VCP, VDR, VEGFA, VPS54, VRK1, ZFP64, ZNF512B, ZNF746

Column: NIHMS2085673-supplement-3.xlsx-S3A_Lists_of_Genes_Studied-Unnamed_3
Genes (562): A2M, ABCA1, ABCB11, ABCB4, ABCC1, ABCC3, ABCD1, ABCG1, ABCG5, ABCG8, ABHD5, ACAA1, ACACB, ACADL, ACADM, ACADS, ACADVL, ACAT1, ACER1, ACER2, ACER3, ACHE, ACLY, ACOT8, ACOX1, ACOX2, ACOX3, ACSL1, ACSL3, ACSL4, ACSL5, ACSL6, AGPAT1, AGPAT2, AGPAT3, AGPAT4, AGPAT5, AGPS, AGT, AKR1B1, AKR1C1, AKR1C2, AKR1C3, AKR1C4, AKR1D1, ALAS1, ALB, ALOX12, ALOX12B, ALOX15, ALOX15B, ALOX5, ALOX5AP, AMACR, AMN, ANGPTL4, ANKRD1, APOA1, APOA2, APOA4, APOA5, APOB, APOC2, APOC3, APOE, APOF, ARF1, ARF3, ARSA, ARSB, ARSD, ARSF, ARSG, ARSH, ARSI, ARSJ, ARSK, ARSL, ASAH1, ASAH2, BAAT, BCHE, BDH1, BMAL1, BMP1, CARM1, CAV1, CBR1, CCN2, CCNC, CD36, CDIPT, CDK19, CDK8, CDS1, CDS2, CEL, CEPT1, CERK, CERS1, CERS2, CERS3, CERS4, CERS5, CERS6, CERT1, CETP, CGA, CH25H, CHAT, CHD9, CHKA, CHKB, CHPT1, CLOCK, CLPS, COQ2, COQ3, COQ5, COQ6, COQ7, CPT1A, CPT1B, CPT2, CRAT, CREBBP, CRLS1, CROT, CSNK1G2, CTSA, CUBN, CYP11A1, CYP11B1, CYP11B2, CYP17A1, CYP19A1, CYP1A1, CYP1A2, CYP1B1, CYP21A2, CYP24A1, CYP27A1, CYP27B1, CYP2C19, CYP2C8, CYP2C9, CYP2J2, CYP2R1, CYP2U1, CYP39A1, CYP46A1, CYP4A11, CYP4A22, CYP4B1, CYP4F11, CYP4F2, CYP4F22, CYP4F3, CYP4F8, CYP51A1, CYP7A1, CYP7B1, CYP8B1, DECR1, DEGS1, DEGS2, DGAT1, DGAT2, DHCR24, DHCR7, DPEP1, DPEP2, DPEP3, EBP, ECHS1, ECI1, ELOVL1, ELOVL2, ELOVL3, ELOVL4, ELOVL5, ELOVL6, ELOVL7, ENPP7, EP300, EPHX2, ESRRA, ETNK1, ETNK2, FABP1, FABP4, FABP6, FADS1, FADS2, FAR1, FAR2, FASN, FDFT1, FDPS, FDX1, FDX2, FDXR, FHL2, FIG4, G0S2, GALC, GBA1, GBA2, GBA3, GC, GGPS1, GGT1, GGT5, GK, GK2, GK3, GLA, GLB1, GLB1L, GLIPR1, GM2A, GNPAT, GPAM, GPAT2, GPAT4, GPCPD1, GPD1, GPD1L, GPD2, GPX1, GPX2, GPX4, GRHL1, HACL1, HADH, HADHA, HADHB, HDAC3, HELZ2, HEXA, HEXB, HMGCL, HMGCR, HMGCS1, HMGCS2, HPGD, HPGDS, HSD11B1, HSD17B1, HSD17B12, HSD17B3, HSD17B4, HSD17B7, HSD3B1, HSD3B2, HSD3B7, HSPG2, IDH1, IDI1, IDI2, INPP4A, INPP4B, INPP5D, INPP5E, INPP5J, INPP5K, INPPL1, INSIG1, INSIG2, KDSR, KPNB1, LBR, LCAT, LCLAT1, LDLR, LDLRAP1, LGMN, LHB, LIPC, LIPE, LPA, LPCAT1, LPCAT2, LPCAT3, LPCAT4, LPGAT1, LPIN1, LPIN2, LPIN3, LPL, LRP2, LSS, LTA4H, LTC4S, MAPKAPK2, MBOAT1, MBOAT2, MBOAT7, MBTPS1, MBTPS2, MCEE, ME1, MED1, MED10, MED11, MED12, MED13, MED13L, MED14, MED15, MED16, MED17, MED18, MED19, MED20, MED21, MED22, MED23, MED24, MED25, MED26, MED27, MED29, MED30, MED31, MED4, MED6, MED7, MED8, MED9, MGLL, MLYCD, MMAA, MMUT, MSMO1, MTM1, MTMR1, MTMR14, MTMR2, MTMR3, MTMR4, MTMR6, MTMR7, MTTP, MVD, MVK, NCOA1, NCOA2, NCOA3, NCOA6, NCOR1, NCOR2, NEU1, NEU2, NEU3, NEU4, NFYA, NFYB, NFYC, NPAS2, NPC1L1, NR1D1, NR1H4, NRF1, NSDHL, OCRL, OSBP, OXCT1, P4HB, PCCA, PCCB, PCYT1A, PCYT1B, PCYT2, PDSS1, PDSS2, PEMT, PEX11A, PGS1, PHOSPHO1, PHYH, PI4K2A, PI4K2B, PI4KA, PI4KB, PIK3C2A, PIK3C2B, PIK3C3, PIK3CA, PIK3CB, PIK3CD, PIK3CG, PIK3R1, PIK3R2, PIK3R3, PIK3R4, PIK3R5, PIK3R6, PIKFYVE, PIP4K2A, PIP4K2B, PIP5K1A, PIP5K1B, PIP5K1C, PISD, PITPNB, PLA2G10, PLA2G12A, PLA2G1B, PLA2G2A, PLA2G2D, PLA2G2E, PLA2G2F, PLA2G3, PLA2G4A, PLA2G4B, PLA2G4C, PLA2G4D, PLA2G4E, PLA2G4F, PLA2G5, PLA2G6, PLAAT3, PLB1, PLBD1, PLD1, PLD2, PLD3, PLD4, PLD6, PLIN1, PLIN2, PLPP1, PLPP2, PLPP3, PLTP, PMVK, PNLIP, PNLIPRP1, PNPLA2, PNPLA3, PNPLA8, POMC, PPARA, PPARD, PPARG, PPARGC1A, PPARGC1B, PPM1L, PPP1CA, PPP1CB, PPP1CC, PRKAA2, PRKAB2, PRKACA, PRKACB, PRKACG, PRKAG2, PRKD1, PRXL2B, PSAP, PTDSS1, PTDSS2, PTEN, PTGDS, PTGES, PTGES3, PTGIS, PTGR1, PTGS1, PTGS2, PTPMT1, RAN, RGL1, RORA, RXRA, SACM1L, SAR1B, SC5D, SCAP, SCARB1, SCP2, SDC1, SEC23A, SEC24A, SEC24B, SEC24C, SEC24D, SELENOI, SGMS1, SGMS2, SGPL1, SGPP1, SGPP2, SIN3A, SIN3B, SLC10A1, SLC10A2, SLC25A1, SLC25A17, SLC25A20, SLC27A1, SLC27A2, SLC27A5, SLC44A1, SLC44A2, SLC44A3, SLC44A4, SLC44A5, SLCO1A2, SLCO1B1, SLCO1B3, SMARCD3, SMPD1, SMPD2, SMPD3, SMPD4, SP1, SPHK1, SPHK2, SPTLC1, SPTLC2, SPTLC3, SQLE, SRD5A1, SRD5A2, SRD5A3, SREBF1, SREBF2, STAR, STARD4, STARD5, STARD6, STS, SULT2A1, SUMF1, SUMF2, SYNJ1, SYNJ2, TBL1X, TBL1XR1, TBXAS1, TEAD1, TEAD2, TEAD3, TEAD4, TECR, TECRL, TGS1, TIAM2, TM7SF2, TNFRSF21, TPTE, TPTE2, TRIB3, TXNRD1, UGT1A9, VAC14, VAPA, VAPB, WWTR1, YAP1

Column: NIHMS2085673-supplement-3.xlsx-S3A_Lists_of_Genes_Studied-Unnamed_4
Genes (1133): AADAT, AARS2, AASS, ABAT, ABCA9, ABCB10, ABCB6, ABCB7, ABCB8, ABCD1, ABCD2, ABCD3, ABHD10, ABHD11, ACAA1, ACAA2, ACACA, ACACB, ACAD10, ACAD11, ACAD8, ACAD9, ACADL, ACADM, ACADS, ACADSB, ACADVL, ACAT1, ACCS, ACLY, ACO2, ACOD1, ACOT11, ACOT13, ACOT2, ACOT7, ACOT9, ACP6, ACSF2, ACSF3, ACSL1, ACSL6, ACSM1, ACSM2A, ACSM2B, ACSM3, ACSM4, ACSM5, ACSS1, ACSS3, ADCK1, ADCK2, ADCK5, ADCY10, ADHFE1, AFG1L, AFG3L2, AGK, AGMAT, AGPAT4, AGPAT5, AGXT, AGXT2, AHCYL1, AIFM1, AIFM2, AIFM3, AK2, AK3, AK4, AKAP1, AKAP10, AKR1B10, AKR7A2, ALAS1, ALAS2, ALDH18A1, ALDH1B1, ALDH1L1, ALDH1L2, ALDH2, ALDH3A2, ALDH4A1, ALDH5A1, ALDH6A1, ALDH7A1, ALDH9A1, ALKBH1, ALKBH7, AMACR, AMT, ANGEL2, ANTKMT, APEX1, APOO, APOOL, ARF5, ARG2, ARL2, ARMC10, ARMCX1, ARMCX2, ARMCX3, ARMCX6, ASPNAT, ATAD1, ATAD3A, ATAD3B, ATP23, ATP5F1A, ATP5F1B, ATP5F1C, ATP5F1D, ATP5F1E, ATP5IF1, ATP5MC1, ATP5MC2, ATP5MC3, ATP5ME, ATP5MF, ATP5MF-PTCD1, ATP5MG, ATP5MJ, ATP5MK, ATP5PB, ATP5PD, ATP5PF, ATP5PO, ATPAF1, ATPAF2, ATPSCKMT, AUH, AURKAIP1, BAD, BAK1, BAX, BBC3, BCAT2, BCKDHA, BCKDHB, BCKDK, BCL2, BCL2A1, BCL2L1, BCL2L10, BCL2L11, BCL2L13, BCL2L2, BCO2, BCS1L, BDH1, BID, BIK, BLOC1S1, BNIP3, BNIP3L, BOK, BOLA1, BOLA3, BPHL, C15orf61, C1QBP, C2orf69, C5orf63, C6orf136, C8orf82, CA5A, CA5B, CARS2, CASP3, CASP8, CASP9, CAT, CBR3, CBR4, CCDC127, CCDC51, CCDC90B, CDK5RAP1, CEP89, CHCHD1, CHCHD10, CHCHD2, CHCHD3, CHCHD4, CHCHD5, CHCHD6, CHCHD7, CHDH, CHPT1, CISD1, CISD3, CKMT1A, CKMT1B, CKMT2, CLPB, CLPP, CLPX, CLYBL, CMC1, CMC2, CMC4, CMPK2, COA1, COA3, COA4, COA5, COA6, COA7, COA8, COASY, COMT, COMTD1, COQ10A, COQ10B, COQ2, COQ3, COQ4, COQ5, COQ6, COQ7, COQ8A, COQ8B, COQ9, COX10, COX11, COX14, COX15, COX16, COX17, COX18, COX19, COX20, COX4I1, COX4I2, COX5A, COX5B, COX6A1, COX6A2, COX6B1, COX6B2, COX6C, COX7A1, COX7A2, COX7A2L, COX7B, COX7B2, COX7C, COX8A, COX8C, COXFA4, COXFA4L3, CPOX, CPS1, CPT1A, CPT1B, CPT1C, CPT2, CRAT, CRLS1, CROT, CRY1, CRYZ, CS, CSKMT, CYB5B, CYB5R3, CYC1, CYCS, CYP11A1, CYP11B1, CYP11B2, CYP24A1, CYP27A1, CYP27B1, D2HGDH, DAP3, DARS2, DBI, DBT, DCAKD, DCXR, DDX28, DECR1, DELE1, DGLUCY, DGUOK, DHODH, DHRS1, DHRS2, DHRS4, DHRS7B, DHTKD1, DHX30, DIABLO, DLAT, DLD, DLST, DMAC1, DMAC2, DMAC2L, DMGDH, DMPK, DNA2, DNAJA3, DNAJC11, DNAJC15, DNAJC19, DNAJC28, DNAJC30, DNAJC4, DNLZ, DNM1L, DTYMK, DUS2, DUT, EARS2, ECH1, ECHDC1, ECHDC2, ECHDC3, ECHS1, ECI1, ECI2, ECSIT, EFHD1, EHHADH, ELAC2, ENDOG, EPHX2, ERAL1, ETFA, ETFB, ETFBKMT, ETFDH, ETFRF1, ETHE1, EXD2, EXOG, FABP1, FAHD1, FAHD2A, FAM162A, FAM185A, FARS2, FASN, FASTK, FASTKD1, FASTKD2, FASTKD3, FASTKD4, FASTKD5, FBXL4, FDPS, FDX1, FDX2, FDXR, FECH, FH, FHIT, FIS1, FKBP10, FKBP8, FLAD1, FMC1, FOXRED1, FPGS, FTH1, FTMT, FUNDC1, FUNDC2, FXN, GADD45GIP1, GARS1, GATB, GATC, GATD3, GATM, GCAT, GCDH, GCSH, GDAP1, GFER, GFM1, GFM2, GHITM, GLDC, GLOD4, GLRX2, GLRX5, GLS, GLS2, GLUD1, GLUD2, GLYAT, GLYCTK, GOLPH3, GOT2, GPAM, GPAT2, GPD2, GPT2, GPX1, GPX4, GRHPR, GRPEL1, GRPEL2, GRSF1, GSR, GSTK1, GSTZ1, GTPBP10, GTPBP3, GTPBP6, GUF1, GUK1, HADH, HADHA, HADHB, HAGH, HAO2, HARS2, HCCS, HDHD3, HDHD5, HEBP1, HEMK1, HIBADH, HIBCH, HIGD1A, HIGD2A, HINT1, HINT2, HINT3, HMGCL, HMGCS2, HOGA1, HPDL, HSCB, HSD17B10, HSD17B4, HSD17B8, HSDL1, HSDL2, HSPA9, HSPD1, HSPE1, HTATIP2, HTD2, HTRA2, IARS2, IBA57, IDE, IDH2, IDH3A, IDH3B, IDH3G, IDI1, IFI27, IMMP1L, IMMP2L, IMMT, ISCA1, ISCA2, ISCU, ISOC2, IVD, KARS1, KGD4, KMO, KYAT3, L2HGDH, LACTB, LACTB2, LAP3, LARS2, LDHAL6B, LDHB, LDHD, LETM1, LETM2, LETMD1, LIAS, LIG3, LIPT1, LIPT2, LONP1, LRPPRC, LYPLA1, LYPLAL1, LYRM1, LYRM2, LYRM4, LYRM7, LYRM9, MACROD1, MAIP1, MALSU1, MAOA, MAOB, MARCHF5, MARS2, MAVS, MCAT, MCCC1, MCCC2, MCCD1, MCEE, MCL1, MCRIP2, MCU, MCUB, MCUR1, MDH2, ME2, ME3, MECR, METAP1D, METTL15, METTL17, METTL4, METTL5, METTL8, MFF, MFN1, MFN2, MGARP, MGME1, MGST1, MGST3, MICOS10, MICOS13, MICU1, MICU2, MICU3, MIEF1, MIEF2, MIGA1, MIGA2, MIMS1, MIMS2, MIPEP, MISO1, MIX23, MLYCD, MMAA, MMAB, MMADHC, MMUT, MOCS1, MPC1, MPC1L, MPC2, MPST, MPV17, MPV17L, MPV17L2, MRM1, MRM2, MRM3, MRPL1, MRPL10, MRPL11, MRPL12, MRPL13, MRPL14, MRPL15, MRPL16, MRPL17, MRPL18, MRPL19, MRPL2, MRPL20, MRPL21, MRPL22, MRPL23, MRPL24, MRPL27, MRPL28, MRPL3, MRPL30, MRPL32, MRPL33, MRPL34, MRPL35, MRPL36, MRPL37, MRPL38, MRPL39, MRPL4, MRPL40, MRPL41, MRPL42, MRPL43, MRPL44, MRPL45, MRPL46, MRPL47, MRPL48, MRPL49, MRPL50, MRPL51, MRPL52, MRPL53, MRPL54, MRPL55, MRPL57, MRPL58, MRPL9, MRPS10, MRPS11, MRPS12, MRPS14, MRPS15, MRPS16, MRPS17, MRPS18A, MRPS18B, MRPS18C, MRPS2, MRPS21, MRPS22, MRPS23, MRPS24, MRPS25, MRPS26, MRPS27, MRPS28, MRPS30, MRPS31, MRPS33, MRPS34, MRPS35, MRPS5, MRPS6, MRPS7, MRPS9, MRRF, MRS2, MSRA, MSRB2, MSRB3, MT-ATP6, MT-ATP8, MT-CO1, MT-CO2, MT-CO3, MT-CYB, MT-ND1, MT-ND2, MT-ND3, MT-ND4, MT-ND4L, MT-ND5, MT-ND6, MTARC1, MTARC2, MTCH1, MTCH2, MTERF1, MTERF2, MTERF3, MTERF4, MTFMT, MTFP1, MTFR1, MTFR1L, MTFR2, MTG1, MTG2, MTHFD1L, MTHFD2, MTHFD2L, MTHFS, MTIF2, MTIF3, MTO1, MTPAP, MTRES1, MTRF1, MTRF1L, MTRFR, MTX1, MTX2, MTX3, MUL1, MUTYH, MYG1, MYO19, NADK2, NAGS, NARS2, NAXD, NAXE, NBR1, NDUFA1, NDUFA10, NDUFA11, NDUFA12, NDUFA13, NDUFA2, NDUFA3, NDUFA5, NDUFA6, NDUFA7, NDUFA8, NDUFA9, NDUFAB1, NDUFAF1, NDUFAF2, NDUFAF3, NDUFAF4, NDUFAF5, NDUFAF6, NDUFAF7, NDUFAF8, NDUFB1, NDUFB10, NDUFB11, NDUFB2, NDUFB3, NDUFB4, NDUFB5, NDUFB6, NDUFB7, NDUFB8, NDUFB9, NDUFC1, NDUFC2, NDUFS1, NDUFS2, NDUFS3, NDUFS4, NDUFS5, NDUFS6, NDUFS7, NDUFS8, NDUFV1, NDUFV2, NDUFV3, NEU4, NFS1, NFU1, NGRN, NIF3L1, NIPSNAP1, NIPSNAP2, NIPSNAP3A, NIPSNAP3B, NIT1, NIT2, NLN, NLRX1, NME3, NME4, NME6, NMNAT3, NNT, NOA1, NOCT, NRDC, NSUN2, NSUN3, NSUN4, NT5DC2, NT5DC3, NT5M, NTHL1, NUBPL, NUDT13, NUDT19, NUDT2, NUDT5, NUDT6, NUDT8, NUDT9, OAT, OCIAD1, OCIAD2, OGDH, OGDHL, OGG1, OMA1, OPA1, OPA3, OSBPL1A, OSGEPL1, OTC, OXA1L, OXCT1, OXCT2, OXLD1, OXNAD1, OXR1, OXSM, PABPC5, PAICS, PAM16, PANK2, PARK7, PARL, PARS2, PC, PCBD2, PCCA, PCCB, PCK2, PDE12, PDE2A, PDF, PDHA1, PDHA2, PDHB, PDHX, PDK1, PDK2, PDK3, PDK4, PDP1, PDP2, PDPR, PDSS1, PDSS2, PET100, PET117, PEX11B, PGAM5, PGS1, PHB1, PHB2, PHYH, PICK1, PIF1, PIGBOS1, PINK1, PISD, PITRM1, PLD6, PLGRKT, PLPBP, PLSCR3, PMAIP1, PMPCA, PMPCB, PNKD, PNPLA8, PNPO, PNPT1, POLB, POLDIP2, POLG, POLG2, POLQ, POLRMT, PPA2, PPIF, PPM1K, PPOX, PPTC7, PRDX2, PRDX3, PRDX4, PRDX5, PRDX6, PRELID1, PRELID2, PRELID3A, PRELID3B, PREPL, PRIMPOL, PRKACA, PRKN, PRODH, PRODH2, PRORP, PRSS35, PRXL2A, PTCD1, PTCD2, PTCD3, PTGES2, PTGR3, PTPMT1, PTRH1, PTRH2, PUS1, PUSL1, PXMP2, PXMP4, PYCR1, PYCR2, PYURF, QDPR, QRSL1, QTRT1, RAB24, RAB5IF, RARS2, RBFA, RCC1L, RDH13, RDH14, RECQL4, REXO2, RFK, RHOT1, RHOT2, RIDA, RMDN1, RMDN3, RMND1, RNASEH1, ROMO1, RPIA, RPUSD3, RPUSD4, RSAD1, RTL10, RTN4IP1, SAMM50, SARDH, SARS2, SCO1, SCO2, SCP2, SDHA, SDHAF1, SDHAF2, SDHAF3, SDHAF4, SDHB, SDHC, SDHD, SDR39U1, SDSL, SELENOO, SEPTIN4, SERAC1, SERHL2, SETD9, SFXN1, SFXN2, SFXN3, SFXN4, SFXN5, SHMT2, SIRT3, SIRT4, SIRT5, SLC25A1, SLC25A10, SLC25A11, SLC25A12, SLC25A13, SLC25A14, SLC25A15, SLC25A16, SLC25A18, SLC25A19, SLC25A20, SLC25A21, SLC25A22, SLC25A23, SLC25A24, SLC25A25, SLC25A26, SLC25A27, SLC25A28, SLC25A29, SLC25A3, SLC25A30, SLC25A31, SLC25A32, SLC25A33, SLC25A34, SLC25A35, SLC25A36, SLC25A37, SLC25A38, SLC25A39, SLC25A4, SLC25A40, SLC25A41, SLC25A42, SLC25A43, SLC25A44, SLC25A45, SLC25A46, SLC25A47, SLC25A48, SLC25A5, SLC25A51, SLC25A52, SLC25A53, SLC25A6, SLC30A9, SLC8B1, SLIRP, SMDT1, SMIM20, SMIM8, SNAP29, SND1, SOD1, SOD2, SPATA19, SPATA20, SPG7, SPHK2, SPHKAP, SPIRE1, SPR, SPRYD4, SPTLC2, SQOR, SSBP1, STAR, STARD7, STOM, STOML2, STX17, STYXL1, SUCLA2, SUCLG1, SUCLG2, SUGCT, SUOX, SUPV3L1, SURF1, SYNJ2BP, TACO1, TAMM41, TARS2, TCAIM, TDRKH, TEFM, TFAM, TFB1M, TFB2M, THEM4, THEM5, THG1L, THNSL1, TIMCC, TIMM10, TIMM10B, TIMM13, TIMM17A, TIMM17B, TIMM21, TIMM22, TIMM23, TIMM29, TIMM44, TIMM50, TIMM8A, TIMM8B, TIMM9, TIMMDC1, TK2, TMEM11, TMEM126A, TMEM126B, TMEM143, TMEM14C, TMEM177, TMEM186, TMEM205, TMEM65, TMEM70, TMLHE, TOMM20, TOMM20L, TOMM22, TOMM34, TOMM40, TOMM40L, TOMM5, TOMM6, TOMM7, TOMM70, TOP1MT, TOP3A, TRAP1, TRIAP1, TRIT1, TRMT1, TRMT10C, TRMT2B, TRMT5, TRMT61B, TRMU, TRNT1, TRUB2, TSFM, TSPO, TST, TSTD1, TTC19, TUFM, TWNK, TXN2, TXNRD1, TXNRD2, UCP1, UCP2, UCP3, UNG, UQCC1, UQCC2, UQCC3, UQCC4, UQCR10, UQCR11, UQCRB, UQCRC1, UQCRC2, UQCRFS1, UQCRH, UQCRQ, USP30, VARS2, VDAC1, VDAC2, VDAC3, VPS13D, VWA8, WARS2, XPNPEP3, YARS2, YBEY, YME1L1, YRDC

Column: NIHMS2085673-supplement-3.xlsx-S3A_Lists_of_Genes_Studied-Unnamed_5
Genes (1180): A2M, A2ML1, AASDHPPT, ABCC8, ABCC9, ABCD1, ABCD4, ABI2, ABL1, ABO, ACE, ACOT2, ACP3, ACTB, ACTL6A, ACTR8, ADAM10, ADAMTS5, ADAR, ADARB1, ADD1, ADD2, ADGRG1, ADK, ADORA1, ADORA2A, ADPRS, ADRB2, ADRM1, ADSL, AFF1, AFF4, AGER, AGO1, AGO2, AGT, AHCTF1, AHR, AHSP, AIFM1, AKAP5, AKT1, AKT2, ALCAM, ALDH1A3, ALDH4A1, ALDH7A1, ALDH9A1, ALKBH8, ALOX5, AMBN, AMBP, AMBRA1, AMOTL1, AMPD2, ANAPC1, ANAPC15, ANAPC16, ANAPC2, ANAPC4, ANAPC5, ANAPC7, ANGPTL3, ANK2, ANKRD27, ANO10, ANP32E, ANXA1, ANXA2, AP1B1, AP1G1, AP4M1, APAF1, APBA3, APC, API5, APLF, APOC2, APP, AR, ARF6, ARFGEF1, ARID4B, ARPP19, ARSB, ARTN, ASCL1, ASH1L, ASPSCR1, ATAT1, ATF7IP, ATG16L1, ATG2A, ATG3, ATG4B, ATG9A, ATL3, ATMIN, ATP2B1, ATP7A, ATXN3, AURKA, AURKB, AVPR2, AXIN1, AZIN1, B4GALT7, BAALC, BAG4, BAG6, BAK1, BASP1, BAX, BAZ2A, BBIP1, BBOX1, BBS4, BBS5, BBS9, BCAT1, BCL2, BCL2L1, BCL2L10, BCL2L11, BCR, BECN1, BID, BIN3, BIRC5, BLM, BLNK, BMP7, BMPR1A, BNIP3, BRAF, BRCA1, BRCA2, BRD1, BRD3, BRD4, BRDT, BSCL2, BST2, BUB1B, C1R, CA6, CA8, CA9, CACNA1S, CACYBP, CAD, CALCOCO2, CALM1, CALR, CAMP, CANT1, CAPN3, CAPRIN1, CARMIL1, CASC3, CASK, CASP3, CASP7, CASP9, CASQ2, CAST, CBS, CBX1, CBY1, CCL11, CCL21, CCL26, CCL28, CCM2, CCNB1, CCND1, CCND3, CCNE1, CCNH, CD19, CD247, CD2BP2, CD320, CD3D, CD3E, CD3G, CD4, CD44, CD69, CD79A, CD79B, CD8A, CDC16, CDC20, CDC23, CDC25C, CDC26, CDC27, CDC34, CDC37, CDC40, CDH6, CDK12, CDK2AP1, CDK6, CDK9, CDKN1A, CDKN1B, CDKN1C, CDKN2A, CDKN3, CDSN, CENPB, CEP152, CEP192, CERT1, CETN2, CFTR, CGA, CGAS, CGB3, CHCHD4, CHCHD5, CHEK2, CHFR, CHKA, CHMP3, CIAPIN1, CIRBP, CITED2, CLEC3B, CLIC2, CLIC4, CLIC5, CLPB, CLPP, CMTR2, CNOT10, COG4, COL10A1, COL17A1, COL4A2, COL4A4, COL7A1, COL9A1, COPS5, COTL1, COX17, CPAP, CPEB3, CPLX1, CPS1, CPSF6, CRADD, CREB1, CREBBP, CRK, CRMP1, CRPPA, CRY2, CRYAB, CSF3, CSN1S1, CST3, CST5, CSTB, CTBP1, CTDP1, CTNNB1, CTSA, CUL2, CUTA, CXCR1, CXCR4, CXorf51A, CYBRD1, CYLD, DAAM1, DAG1, DAP, DARS1, DARS2, DAXX, DBF4, DBNDD1, DCD, DCLRE1B, DCLRE1C, DCPS, DDIT3, DDX1, DDX19B, DDX23, DDX39B, DDX3X, DDX4, DDX6, DFFA, DHPS, DIABLO, DICER1, DISP1, DKK1, DKK4, DLG4, DLL1, DLL4, DMC1, DMP1, DNAJC24, DNM1, DNMT3A, DOCK2, DOT1L, DPF2, DPP6, DPP8, DPYSL5, DRAXIN, DROSHA, DSG1, DTD1, DUSP14, DUSP29, DUT, DYNC1LI1, DYRK1A, E2F1, EDC3, EFNB2, EGFR, EHMT1, EIF1, EIF1AX, EIF2AK2, EIF2D, EIF4A3, EIF4B, EIF4E, EIF4EBP1, EIF4EBP2, EIF4G1, EIF5A, ELAVL1, ELK4, EMD, EME1, EMILIN1, EML4, EP300, EPB41, EPHA2, EPM2A, EPN1, EPRS1, ERBB2, ERP44, ESCO1, ESR1, ESR2, ESRRB, ETF1, ETS1, EZH1, EZH2, EZR, F10, F13A1, F2, F9, FANCF, FARP1, FASN, FBLIM1, FBXO4, FCAR, FCER1G, FCER2, FCHO2, FDFT1, FEN1, FERMT2, FERMT3, FGA, FGF12, FGF13, FGF2, FHIT, FHOD1, FIS1, FKBP5, FKBP8, FLNA, FLT3, FLT4, FMNL2, FMR1, FNTA, FOS, FOXA2, FOXC2, FOXM1, FOXO1, FOXO4, FRAT1, FUBP1, FUS, FUT8, FXN, FZR1, G0S2, G3BP2, GAB1, GAB2, GABRA1, GABRB3, GABRG2, GADD45A, GALT, GAP43, GATA3, GATM, GC, GCH1, GDF5, GDNF, GEMIN5, GEN1, GFER, GGA1, GGCT, GHR, GHSR, GINS1, GINS3, GINS4, GLB1, GLI3, GLS, GMNN, GMPS, GNAQ, GNB5, GOPC, GORASP2, GPC1, GPHN, GPIHBP1, GPR179, GPSM2, GRB14, GRIN2B, GRK6, GSK3B, GSTA1, GTF2E1, GTF2F1, GUCA1C, H1-0, H2AC4, H2AZ2, H2BC11, H3-3A, H4C1, HADHA, HARS1, HBEGF, HCK, HCN4, HDAC1, HDAC4, HDAC8, HIF1A, HIKESHI, HJV, HMGA1, HMGA2, HMGB1, HMGCR, HNF1A, HNF1B, HNRNPA1, HNRNPA2B1, HNRNPF, HNRNPM, HOXB1, HPRT1, HRAS, HSBP1, HSD17B1, HSD17B10, HSPA1B, HSPA5, HSPB6, HTN3, HTRA1, HTRA2, HTRA3, HTT, HYCC1, HYPK, IAPP, IBSP, ID2, IDUA, IFNAR1, IFNLR1, IGF1, IGFBP2, IKBKG, IL6, ILF2, INCENP, ING1, INHBA, INIP, INSM1, IPO13, IPO5, IRAK1, IRF3, IRF5, IRS1, ITGA2B, ITGAV, ITGB1, ITGB1BP1, ITGB2, ITGB3, ITGB6, ITIH1, ITPKA, IYD, IZUMO1, IZUMO1R, JAG1, KARS1, KCNAB1, KCNE1, KCNE3, KCNQ1, KCNQ4, KCTD5, KDM5A, KDM5B, KDM6A, KDM6B, KDM7A, KHDRBS1, KHSRP, KIF11, KIF7, KIR3DL1, KISS1, KIT, KITLG, KLC1, KLF1, KLF4, KLHL20, KMT2A, KMT2E, KNG1, KNL1, KRAS, KRIT1, KRT14, KRT5, L1CAM, LAT, LATS1, LCK, LDB3, LDLR, LGALS3, LGALS8, LILRA5, LLGL2, LMAN1, LMNA, LMOD1, LONP1, LOX, LOXL2, LTBP1, LTF, LYN, MAD2L1BP, MAGI1, MALT1, MANF, MAOA, MAP1LC3C, MAP2K4, MAP2K6, MAP2K7, MAP3K7, MAP3K9, MAP4K3, MAPK1, MAPK3, MAPK7, MAPKAP1, MAPRE1, MAPT, MARK2, MASP1, MASTL, MAT1A, MAT2A, MAX, MBD2, MBP, MCFD2, MCL1, MCM2, MCOLN1, MDM2, MDM4, MECP2, MED23, MEF2A, MEPCE, MET, METAP2, MICA, MICAL3, MID1, MLH1, MLLT10, MLLT3, MLYCD, MMAA, MMACHC, MMADHC, MMP1, MMP2, MMP7, MMUT, MORC2, MPDZ, MSL1, MSL3, MTHFR, MTOR, MTRR, MTSS1, MUC1, MX1, MX2, MYC, MYCN, MYOM1, MYOZ1, MZF1, NAA10, NAA15, NABP2, NARS1, NBN, NBPF15, NCBP1, NCBP2, NCF1, NCK1, NCOA2, NCOA3, NDST1, NEDD4L, NEDD8, NEFM, NEIL1, NELFA, NELFE, NEUROG1, NFATC1, NFATC2, NFE2L2, NFKB2, NFKBIA, NFRKB, NHERF1, NIFK, NKAP, NKD2, NKX3-1, NLGN3, NLRP1, NMNAT1, NOD1, NOLC1, NONO, NOTCH1, NOVA1, NPC1, NPM1, NPPA, NPPB, NR1D2, NR1H4, NR1I2, NR3C1, NR3C2, NRAS, NRG1, NSD2, NT5C2, NTRK2, NUCB2, NUDT5, NUFIP1, NUMB, NUP133, NUP153, NUP50, NUP98, NUPR2, NXF1, OAZ1, OCLN, OCRL, ODC1, OGA, OGG1, OGT, OLAH, OPTN, ORC5, OSBP, OSBP2, OTUD7B, P4HA1, P4HB, P4HTM, PA2G4, PABPC1, PADI4, PAFAH1B1, PAGE4, PAGE5, PAH, PAICS, PAK1, PAK2, PAK4, PANX1, PAWR, PAX5, PAX8, PAXX, PCLAF, PCOLCE, PCP4, PCSK9, PDE5A, PDGFB, PDILT, PDLIM3, PDX1, PEX19, PEX5, PFKFB2, PGM1, PGR, PHB2, PHF2, PHF20, PHF8, PHYH, PI3, PIAS2, PIK3C3, PIK3R1, PIM1, PIN1, PIN4, PIP4K2B, PITPNA, PITRM1, PKD2, PKIA, PLAAT2, PLAAT3, PLAU, PLCB3, PLK1, PLOD3, PLS3, PLXNA1, PLXNC1, PML, PNPO, POLA2, POLD2, POLR2A, POLRMT, POP7, POU2F1, PPARG, PPARGC1A, PPM1A, PPP1R11, PPP1R12A, PPP1R15A, PPP1R2, PPP1R3A, PPP1R3B, PPP1R8, PPP3CA, PPP3R1, PQBP1, PRAG1, PRB4, PRC1, PRDM2, PRDX4, PRKAR1B, PRKAR2A, PRKN, PRKRIP1, PRLR, PRM2, PRND, PRNP, PRPF19, PRPF4, PSEN1, PSIP1, PSMD4, PSPH, PTBP1, PTCH1, PTEN, PTGES3, PTGIS, PTHLH, PTK2, PTMA, PTN, PTPN2, PTPN7, PTPRM, PTTG1, PUS10, PXN, PYCR2, QARS1, QKI, RAB11FIP2, RAB6A, RABEP1, RAC1, RAD23A, RAD51, RAD52, RAF1, RALA, RAMAC, RAN, RANBP3, RAP1GDS1, RASIP1, RASSF1, RB1, RB1CC1, RBBP7, RBM7, RBM8A, RBX1, RCHY1, RCOR3, REG1A, REG3A, RELA, RGS6, RGS7, RHEB, RICTOR, RMI2, RNASEH2C, RNASET2, RND3, RNF111, RNF125, RNF126, RNF168, ROBO3, ROCK1, ROGDI, RORC, RPA1, RPA2, RPL10L, RPL24, RPL4, RPLP1, RPLP2, RPP25, RPS6KA1, RPS6KB1, RRAD, RSPO1, RTN3, RTN4, RXRA, RXRG, RYBP, S100A16, S100A4, S100A5, S100B, SAA1, SAE1, SCN2A, SCN9A, SDC1, SDC2, SDC3, SDC4, SEC13, SECISBP2, SEM1, SEMA4D, SEPTIN4, SERBP1, SERPINA1, SERPINA10, SERPINA12, SERPINB5, SERPIND1, SERPINE1, SERPINF1, SESN2, SF1, SF3B1, SF3B6, SFTPC, SGPL1, SH2D1A, SH2D3C, SH3BP5, SHOC2, SIAH1, SLBP, SLC12A2, SLC17A5, SLC22A17, SLC25A24, SLC2A1, SLC39A4, SLC4A1, SLC6A1, SLC9A1, SLU7, SMAD1, SMAD2, SMAD3, SMAD4, SMARCAD1, SMG5, SMG7, SMG9, SMO, SMPD1, SNAP25, SNCA, SNCB, SNCG, SND1, SNF8, SNN, SNRNP70, SNRPA, SNRPB, SNRPD3, SNUPN, SNW1, SNX18, SNX3, SNX9, SOD1, SOD3, SORT1, SOS1, SOST, SP1, SPAST, SPEN, SPI1, SPON1, SPOP, SPP1, SPRR2E, SPTA1, SPTY2D1, SQSTM1, SRC, SRP19, SRPK2, SRPRA, SRRM1, SRRM2, SRSF1, SRSF7, SSB, STAG1, STAM, STAMBP, STARD3, STAT1, STAT2, STAT4, STATH, STEAP3, STIM1, STING1, STK3, STK4, STON2, STRADA, STX17, SUB1, SUFU, SUGT1, SULT1A3, SULT2B1, SUMO1, SUPV3L1, SURF6, SUV39H2, SVBP, SYNPO, TAF1, TAF10, TAF15, TAF2, TAF4, TAF5, TAF6, TAP1, TAP2, TARDBP, TCAP, TCERG1, TCF7L2, TCIM, TCN1, TDG, TEPSIN, TERF1, TG, TGFB1, TGFBI, TGFBR2, TGIF1, TGM3, TGS1, THEM4, THEM5, TIMP2, TIRAP, TJP1, TK1, TLK2, TMEM106B, TMEM67, TMPO, TMSB4X, TNFAIP3, TNFAIP6, TNFRSF13C, TNK2, TNNI2, TNNI3, TNNT2, TNPO1, TNRC6C, TOB1, TOLLIP, TOP1, TP53, TP53BP1, TP53BP2, TP73, TPT1, TRAPPC4, TREX2, TRIAP1, TRIM25, TRIM56, TRIO, TRIP10, TRNT1, TRPV1, TRPV2, TRPV3, TRPV4, TRPV5, TRPV6, TSC1, TSN, TSNAX, TTC7B, TTC8, TTN, TUBA1B, TXNIP, TYMS, U2AF1, U2AF2, UAP1, UBA2, UBA3, UBA5, UBE2E1, UBE2G2, UBE2W, UBE2Z, UBE4B, UBQLN2, UBR5, UBTD2, UBTF, UCHL3, UGDH, UHRF1, ULK2, UNG, UPB1, UPF1, UPF2, UPP1, UROD, USP14, USP7, USP8, UXS1, VAMP2, VAPB, VAV1, VCP, VDR, VEGFB, VHL, VIL1, VIM, VPS25, VPS36, VRK1, VTN, VWF, WAS, WASF1, WBP4, WEE1, WIPF1, WRN, WWP2, XCL1, XIAP, XPA, XPC, XPO5, XRCC4, XRCC5, XRCC6, XYLT1, YAP1, YARS1, YWHAZ, YY1, YY2, ZAP70, ZC3H12A, ZFYVE9, ZMYND11, ZNF106, ZNF274, ZNF593, ZWILCH

Column: NIHMS2085673-supplement-3.xlsx-S3D_TAX1BP1_neighbors-Neighbor; NIHMS2085673-supplement-3.xlsx-S3D_TAX1BP1_neighbors-Neighbor_1
Genes (81): ACLY, ACTR3, AGFG1, AP3M1, ARIH1, ARMC10, ASNSD1, ATXN1, BICD1, BNIP3L, BRMS1L, CAB39, CAP1, CAPRIN1, CARNMT1, CCDC91, CDKL2, CLINT1, CLTC, CRKL, CSNK2A1, CUL3, DAP3, DCTN4, EPRS1, ERGIC2, FAM120A, FBXO28, FYTTD1, GPALPP1, HMGN4, HNRNPK, HSPA13, HSPA9, IPO5, KPNB1, M6PR, MARCHF5, MBNL1, ME2, MTO1, NECAB1, NUS1, ORC4, PANX1, PKIA, PLCB4, PPP2R5C, PPP6C, PSMC2, PSME3, QNG1, RAB14, RAD23B, RBM8A, RSRC2, SEC22B, SLC25A26, SMARCA1, SNX25, SRP54, STARD7, STT3A, STX12, TFG, TM9SF2, TMEM184C, TSEN2, UBA3, UBA5, UBE2A, UBLCP1, UBQLN1, VAMP4, VAPA, VMA21, WDR41, YTHDF3, ZDHHC15, ZDHHC6, ZNF12

Column: NIHMS2085673-supplement-3.xlsx-S3E_ADAMTS19_neighbors-Neighbor; NIHMS2085673-supplement-3.xlsx-S3E_ADAMTS19_neighbors-Neighbor_1
Genes (30): AKAP6, ARHGEF3, ARMC2, ATL2, CFAP96, CRHBP, DAW1, DCPH1, EID3, EXOC3L2, EYA1, IFT54, INSM2, LRRN4, NAALAD2, NHLRC1, NNAT, NPY1R, PRPH2, RBP3, RTEL1, SAMD5, SCN3A, SEPTIN3, STRIP2, TCHH, TDRD5, TNK1, TYRP1, UBE3D

Column: NIHMS2085673-supplement-3.xlsx-S3F_SNCA_neighbors-Neighbor
Genes (34): AARSD1, AHCY, ALAS1, ATP1B1, BAG4, CBLN2, CISD1, CNTN6, COPZ1, DLK2, FAR2, FBXL2, GBE1, GLRB, GRSF1, GSPT2, HNRNPAB, HYLS1, KCNIP4, MAPK1, MTMR4, NOA1, PARP2, PDCL3, PJA1, RAB3C, RCAN2, RHOBTB2, SLC8A1, SPTBN2, TBC1D30, TMEM183A, TTC3, TTC7B
